Source: Rummagene, which extracts columns of genes from supplementary tables. Genes are given as human symbols even where the study used another organism, and not in the table's order.

Genes (8): MMP13, LRP6, MMP1, FZD8, ZEB1, MMP9, GAPDH, MMP2
Column: 12883_2017_Article_813.nxml--Gene
Caption: China. GAPDH was used as an internal control. Gene primers are listed in Table **1**  Sequence of primers used for qRT-PCRlncRNA PTCSC3MMP1MMP2MMP9MMP13E-cadherinFibronectinSnailZEB1FZD8LRP6Axin1C-mycCyclin D1GAPDH

Paper: PMC5303216
